Source: Rummagene, which extracts columns of genes from supplementary tables. Genes are given as human symbols even where the study used another organism, and not in the table's order.

Genes (8): ABCB1, CYP1A2, CYP2B6, CYP2C19, CYP2C9, CYP2D6, CYP3A4, CYP3A5
Column: ijms-25-11505.nxml-Table_3-Gene

Paper: PMC11546559
